Paper: PMC3624891
Source: Rummagene, which extracts columns of genes from supplementary tables. Genes are given as human symbols even where the study used another organism, and not in the table's order.

Column: v1.xml-Table_1-Gene
Genes (18): ALDOA, ALKBH5, API5, BTF3, CSNK1E, ECH1, EDF1, ENO1, FAM32A, IFIT5, MARK2, MYBBP1A, PKM, PPIA, PPIB, PRDX1, SHMT2, USP10
